Source: Rummagene, which extracts columns of genes from supplementary tables. Genes are given as human symbols even where the study used another organism, and not in the table's order.

Genes (8): PTPRC, CD44, IL7R, CCR7, IL2RB, SELL, KLRG1, CXCR6
Column: v1.xml-Table_1-Cluster_of_differentiation_marker

Paper: PMC8154666
